Paper: PMC2934739
Gene lists read by software from the paper's tables and supplementary files (Rummagene). Names were converted to human gene symbols, whatever the organism studied; row order is not kept.

Column: mp200934a.nxml--Unnamed_3
Caption: trend test and family-based analysis (TDT) are shown in Figure 1 and summarized in **Table 2**  Summary of primary association resultsGenePhastConsaGPD2UPP2LOC130940SCN2AFAM130A2NOSTRINMYO3BOSBPL6ZNF5335′ of DNAJC10TFPIFLJ20160SLC25A13MCM7FBX024CUX1RELNLHFPL3SYPL1LAMB4NT_007933.689bIMMP2LDOCK4NT_007933.632bKCND23′ of TSPAN12ING33′ of FEZF13′ of SLC13A15′ of SMOAHCYL25′ of CPA25′ of CPA1AK054623NT_007933.1017bPLXNA4
Genes (22): IMMP2L, ING3, MCM7, SYPL1, SCN2A, ZNF385B, UPP2, TFPI, CSRNP3, LHFPL3, AHCYL2, PLXNA4, RELN, KCND2, LAMB4, CUX1, OSBPL6, SLC25A13, DOCK4, MYO3B, NOSTRIN, GPD2

Column: mp200934x2.xls-Table_1-Unnamed_2
Caption: Click here for additional data file
Genes (21): RELN, CUX1, MCM7, UPP2, SCN2A, ING3, IMMP2L, TFPI, OSBPL6, RAPGEF4, PLXNA4, LHFPL3, CSRNP3, KCND2, NOSTRIN, SLC25A12, FMNL2, DOCK4, ZNF385B, SLC25A13, LAMB4
